Paper: PMC11246990
Source: Rummagene, which extracts columns of genes from supplementary tables. Genes are given as human symbols even where the study used another organism, and not in the table's order.

Column: fimmu-15-1412211.nxml-Table_1-Panel
Genes (17): CXCR5, CD4, SELL, CXCR6, CXCR4, CCR3, CCR6, CXCR3, LAMP1, CCR7, CD8A, CCR5, NCAM1, CD40LG, CCR4, CCR2, IL2
